Paper: PMC11255520
Gene lists read by software from the paper's tables and supplementary files (Rummagene). Names were converted to human gene symbols, whatever the organism studied; row order is not kept.

Column: main.nxml-Table_2-Target
Genes (36): ABAT, ABCB1, ACHE, ADAM17, ADORA1, ADORA2A, ADRB2, AHR, ALDH2, ALK, ALOX12, ALOX15, ALOX5, APP, AR, ARG1, AVPR2, B2M, BACE1, BAX, BCHE, BCL2, CA2, CALM1, CAMK4, CASP3, CASP8, CCNA2, CDK1, CDK5R1, CDKN1A, CFTR, CHEK1, CHRM2, CSNK2A1, CYP17A1

Column: main.nxml-Table_2-Target_1
Genes (36): CYP19A1, CYP1A1, DAPK1, DPP4, DRD2, DRD4, DSG2, EGFR, ESR1, ESR2, F10, F2, FASLG, FKBP4, FLT3, FOLH1, G6PD, GART, GCDH, GLO1, GLRA1, GSK3B, GSTT1, HMGCR, HSD11B1, HSP90AA1, HTR2A, HTR2C, IDE, IGF1R, IGFBP2, IGFBP3, IGFBP6, IL2, KDR, LCK

Column: main.nxml-Table_2-Target_2
Genes (36): LTF, MAOA, MAOB, MAPK14, MIF, MMP12, MMP13, MMP2, MMP3, MMP9, MPO, MS4A1, MTRR, MYBPC3, NAE1, NCF1, NOS2, NR1H2, NR1H3, NR3C1, OGT, OPRD1, PARP1, PCSK9, PIK3R1, PLA2G2A, PLAT, PLAU, PLG, POLB, PON1, POT1, PPARA, PPARD, PPARG, PPP2R1A

Column: main.nxml-Table_2-Target_3
Genes (33): PREP, PRKCQ, PRPS1, PRSS1, PTGER2, PTGES, PTGS1, PTGS2, PTK2, PTPN1, PYGL, RAB7A, RELA, RORA, S100A8, SERPING1, SHBG, SIGMAR1, SLC6A2, SLC6A4, SNCA, SOD2, SRC, SYK, TERT, THRB, TLR9, TP53, TTR, TYR, VDR, WARS1, XDH

Column: main.nxml-Table_3-Target
Genes (10): BCL2, CASP3, EGFR, ESR1, HSP90AA1, MMP9, PPARG, PTGS2, SRC, TP53

Column: main.nxml-Table_4-Unnamed_0
Genes (13): APP, CASP8, CDKN1A, ESR2, GSK3B, IGF1R, MAPK14, MMP9, PARP1, PPARG, PTGS2, RELA, TERT

Column: main.nxml-Table_4-Cluster_1
Genes (15): AR, BCL2, CASP3, CDK1, EGFR, ESR1, HSP90AA1, KDR, MMP2, NR3C1, PLAU, PPARA, PTK2, SRC, TP53

Column: main.nxml-Table_4-Cluster_2
Genes (6): CCNA2, DRD4, HTR2A, HTR2C, SLC6A2, SLC6A4

Column: main.nxml-Table_4-Cluster_3
Genes (13): ALK, ARG1, CYP19A1, CYP1A1, DRD2, HMGCR, IL2, LCK, MPO, PCSK9, PIK3R1, PPARD, PTPN1

Column: main.nxml-Table_5-Target
Genes (9): AR, CASP8, CDK5R1, GLO1, POLB, PPP2R1A, PREP, PTGES, SERPING1

Column: main.nxml-Table_6-Target; mmc5.pdf-0-Target
Genes (16): ADRB2, ALDH2, APP, AR, BACE1, CASP8, CHRM2, FKBP4, GSK3B, MMP2, NR1H3, PLAU, POLB, PREP, PYGL, RELA

Column: mmc2.pdf-0-EZW-related_targets
Genes (46): ABCB1, ABCC1, ABCG2, ACHE, ADORA1, ADORA2A, AKR1B1, AKR1B10, ALOX12, ALOX15, ALOX5, ARG1, CA1, CA12, CA2, CA4, CA7, CBR1, CCNB3, CDK5R1, CDK6, CFTR, CSNK2A1, CYP19A1, CYP1B1, ESR1, ESR2, FLT3, GSK3B, HSD17B1, HSD17B2, KIT, LCK, MAOA, MCL1, NOX4, OPRD1, PIM1, PLG, PTGS2, PTPRS, SYK, TNKS, TNKS2, TTR, XDH

Column: mmc2.pdf-0-AD-related_targets
Genes (46): ABCA1, ABCA4, ABCA7, ACE, AGL, APOE, APP, ATP7B, GAA, GBA1, GBE1, GDAP1, HFE, IL10, IL1B, IL6, LMNA, LRRK2, MAPT, MFN2, MPO, MPZ, MT-ND1, NEFL, NF1, NOD2, NOS3, NPC1, PARK7, PINK1, PKD1, PLAU, PRKN, PRNP, PSEN1, PSEN2, RET, SMPD1, SNCA, SORL1, SQSTM1, TGFB1, TNF, TREM2, VCP, VWF

Column: mmc2.pdf-1-MMP3
Genes (47): ADRB2, ALDH2, BAX, BCL2, CA14, CA3, CA6, CALM3, CASP3, CASP8, CCNA2, CDC7, CDKN1A, CHEK1, DPEP1, DPP4, ESRRB, FASLG, FASN, HTR2A, HTR2C, IL2, LIG1, LTF, MAPK14, MGAM, MIF, NCOA1, NCOA2, PDE3A, PKN1, PLK1, PON1, PPARA, PPARG, PRSS1, PTGS1, PTPN1, RELA, REV1, SLC6A2, SNX9, TBXAS1, TLR9, TP53, WARS1, ZNF462

Column: mmc2.pdf-1-GRN
Genes (47): ACHE, ADAM17, AKT1, APOA1, APOB, ASPA, ATP2A2, ATXN2, ATXN3, BCHE, C9orf72, CCL2, CFH, CHAT, CLU, COL1A1, COMT, CTNNB1, CYBA, DBT, DNM2, EDNRB, EGFR, EGR2, FAS, HEXB, HLA-B, HSD17B10, IL1A, KIF1B, LDLR, LRP1, LRP5, LRSAM1, MT-ND2, NR4A2, POLG, PPARG, PTEN, SERPINA1, SNCAIP, SNCB, STAT3, SYNJ1, TLR2, TNFRSF1A, VEGFA

Column: mmc2.pdf-2-IGFBP3
Genes (46): AKR1C3, ALDOB, ANXA6, ASAP1, ATIC, BCAT2, CA5B, CDC25B, CES1, CES2, CHRNA7, CKM, CLCN5, DUSP3, EDNRA, F10, FGFR1, GRM5, GSTT2B, HASPIN, IGFBP1, IGFBP2, IGFBP4, IGFBP5, IGFBP6, KLK1, KLK2, MET, MYSM1, NCBP1, PLA2G10, PLA2G1B, PLA2G5, PLAT, PLAU, POLB, RBKS, SHBG, SLC5A2, SNCA, SSB, STS, TAS2R31, TASP1, THOP1, XPNPEP1

Column: mmc2.pdf-2-MAPK1
Genes (47): AR, ARSA, CCR6, CDK5, CLN3, COL4A1, CST3, CXCL8, EDN3, ERBB2, F2, FBN1, FUS, GANAB, GSK3B, HLA-DQA1, HMOX1, HRAS, HSPB1, HSPB8, IL4, JAG1, KRAS, LAMP2, LIPA, LITAF, MAP2K1, MEFV, MT-ATP6, MTMR2, MTOR, MYH7, NCSTN, NDP, NDRG1, NLRP3, PHKA2, PLA2G6, PRKCSH, PSENEN, PTGS2, SOX10, STAT1, TBP, TTN, VHL, VPS13C

Column: mmc2.pdf-3-CTNNB1
Genes (47): ACBD6, ACBD7, APPL1, ARHGAP5, ARL2, AURKA, BRD7, CACNA1C, CHKB, CITED2, CLPP, DAAM1, DICER1, ECHDC3, ERBB2, FLT4, GLYR1, GSR, HBEGF, HDAC6, IQUB, KCNA3, KCNA5, MAPK9, MEF2A, MMP16, NMRK1, NUCB1, PDGFRB, PLK4, PPP1R9A, PRPS1, RAB7A, REPS2, RGS6, RXRG, SF3B6, SNU13, TAF13, TEK, TIMM9, TLR1, UAP1, UEVLD, UNC45A, USP14, VRK2

Column: mmc2.pdf-3-DNAJC6
Genes (47): A2M, ABCD1, ATP13A2, BEST1, CACNA1A, CAV3, CD4, CD40, CETP, CHMP2B, COL4A5, CREBBP, CRYAA, CTSB, DNAJB11, DNAJB2, EPM2A, FCGR2A, GAPDH, GATA3, GJA1, GRIN2B, HLA-A, HNRNPA2B1, IDE, IL17A, IL18, IL1RN, INSR, LCAT, LPA, LPL, MMP1, NCF4, NGF, PICALM, PRPH2, PYGL, RPS27A, SFTPC, SMAD4, SMN1, TBK1, TGFBR2, TMEM67, TYR, XIAP

Column: mmc2.pdf-4-MAP3K8
Genes (47): ACAT2, ALB, BRAF, CANT1, CD1A, CTH, E2F1, EPHB2, EPHB4, FEN1, FGR, FKBP4, FOLH1, GALK1, GALM, GPD1L, GRB14, HBB, HDAC7, HDAC8, HK2, HOXB13, HSP90AA1, KCNMA1, LYN, MS4A1, NDC80, NUAK1, NUP214, PDCD11, PRKD2, PTPN14, RPA1, RUNX1T1, SEM1, SMG7, SNF8, SPON1, STARD3, SULT1C4, SUOX, TAB1, THTPA, UPF3B, VEGFA, VPS4B, ZEB2

Column: mmc2.pdf-4-MMP3
Genes (47): ABCB1, ADRB2, ATP2A1, BRCA1, CASR, CCL3, CDKN2A, CHCHD10, CSTB, CYP2D6, DCTN1, DNAJC13, DYRK1A, DZIP1L, ERBB4, F5, GLB1, GNE, GP1BA, GYS1, H2AC18, IDUA, IL13, IL2RA, MAOB, MKS1, MT-ND4, MT-ND5, NOS1, NRAS, RELN, RRM2B, S100B, SAG, SERPINE1, SLC11A1, SLC6A4, SMAD3, SMAD6, SOD2, SPTLC1, SYP, TF, TPP1, TSC1, VDR, VLDLR

Column: mmc2.pdf-5-RORA
Genes (18): CDC25A, CHRM2, DHCR7, FDFT1, G6PD, GLRA1, NR1H2, NR1I3, NR3C1, PPARD, PTGER1, PTGER2, PTPN6, SERPINA6, SHH, SLC6A4, UGT2B7, VDR

Column: mmc2.pdf-5-HPRT1
Genes (18): AIFM1, APOC1, BPTF, CACNA1F, CASP1, CLN6, CYCS, FBXO7, HLA-DPB1, HSPG2, KRT5, MFSD8, NLRP1, OLR1, SFTPA2, SLC2A3, TGFBR1, TNFRSF1B

Column: mmc2.pdf-6-MAPK1
Genes (14): ADCY2, BCHE, CD40LG, CYP17A1, CYP2C19, CYP51A1, GSTP1, HMGCR, MMP1, NPC1L1, NR1H3, NUF2, RORC, SREBF2

Column: mmc2.pdf-6-MBL2
Genes (14): CHRNA7, CRYAB, EP300, GLE1, GPHN, GRIN1, GRIN2A, MT-CYB, MT-ND6, PRPS1, PTPRC, RHO, SERPINC1, SHOC2

Column: mmc2.pdf-7-HSD11B2
Genes (13): AMD1, C8A, CALML3, CAPN9, DAPK3, DRD2, HEXA, RPS3, S100A8, SERPING1, SOD2, SYNCRIP, THRB

Column: mmc2.pdf-7-SYK
Genes (13): B2M, BBS1, CYP27A1, HCRT, IL12B, NFKBIA, NPPB, PEX6, PHKG2, PIN1, STAT4, STX1A, TNFAIP3

Column: mmc2.pdf-8-NAGK
Genes (47): A1CF, ACY1, ALAD, ARSB, BCKDHA, BLVRA, CLIC2, CLIC4, CNR1, CNR2, CUEDC1, EIF4A1, ERP29, EXOSC9, FAP, FES, GAN, GTF2I, HNRNPR, HSP90AB1, KCNH2, KMT2A, MKI67, MUC1, NFAT5, NFE2L2, NOTCH1, NQO1, NR3C2, PAFAH1B2, POLR2H, PPP1CB, PRDX6, PSMD4, PTAFR, PTH, RBMY1A1, RBMY1C, RNF8, SATB2, SELP, SERPINA7, SH3BGRL, STRBP, SUB1, SULT1C2, TRIO

Column: mmc2.pdf-8-PLA2G2A
Genes (47): ADAMTS13, AFG3L2, ALDH2, ATP1A1, BICC1, CCL11, CHI3L1, CREB1, DHCR24, DKK1, DOCK3, EIF2AK4, F10, F3, FASLG, FYN, GALNS, GCG, GPT, HSPA5, IFIH1, IL6R, MAPK14, MAPK3, NPY, NQO1, PEX7, PLG, PNKP, POLR2F, PPARGC1A, PRF1, PRTN3, PTGS1, RBCK1, RHOA, RUNX1, SCN1A, SH2D1A, SMN2, SNAP25, SPG7, SPP1, SST, UBQLN2, WNT1, ZAP70

Column: mmc2.pdf-9-ECH1
Genes (11): APOB, CHID1, CUL5, DGAT2, DPYS, KPNB1, LIPG, MTTP, RAB31, SCN5A, TBC1D14

Column: mmc2.pdf-9-PDE11A
Genes (47): ABCG8, ADA, AQP4, ARSB, ASAH1, ATXN1, BSND, C1S, CASP9, CD19, CD80, CNTF, COL4A2, CXCR3, CYP46A1, DBH, DNM1L, EGF, EIF4G1, ERCC2, FBLN5, GAD1, GSK3A, GSN, GSR, GUSB, HBA1, HP, HTR1A, IL21, IRAK4, ITGAM, ITGB2, LTA, MSR1, NRTN, OGG1, PAH, PDGFB, PIK3R1, PTCH1, RFC1, SCN4A, SELP, SLC1A3, SLC2A1, TPO

Column: mmc2.pdf-10-CNTNAP1
Genes (47): AARS2, ANXA11, BCL11A, BMP2, C1R, CALB2, CFAP410, CHEK2, COL25A1, CSF2, CSF3, CTNNA3, CXCL10, CYP19A1, DCAF8, DNMT1, EIF2B5, ENO3, EYS, FOXG1, FTL, GLUD2, GLUL, HIF1A, IRS1, ITPR1, KAT6B, KCNV2, KDR, LIPC, MSH2, MYH11, NHLRC1, NODAL, NR1H4, NR3C1, NTRK3, PANK2, RAF1, RLBP1, S100A9, SERPINI1, SETX, SLC6A2, TET2, VDAC1, YWHAQ

Column: mmc2.pdf-11-TUBB4A
Genes (47): ACE2, ALDOA, ALPL, APOA5, APOD, BTNL2, CCK, CHRNA4, CLCN7, COQ2, DBN1, DES, DLG4, DRD1, F7, FARSB, FCGR3A, FKTN, GRK1, HMGB1, HSPA8, IGF2, IL1R1, IRF4, ITGB3, KIF1A, KL, KLK6, KRT14, LDHA, MAP1B, MITF, NIPSNAP3B, NOTCH2, P2RX7, PLEC, RAG2, RELA, SCN2A, SGPL1, SIGMAR1, SLC5A7, SMAD2, STUB1, TNNT2, TXN, VPS13B

Column: mmc2.pdf-12-CAST
Genes (47): ABCC8, APOC2, CACNA1S, CALB1, CD27, CD2AP, CHRNB2, CIITA, COL6A1, COL9A2, DCDC2, DNMT3A, EIF2B2, EIF2S1, FLNC, HAX1, HNF1A, HNF4A, IAPP, IKZF1, IRGM, LBR, MAPK8IP1, MPL, MT3, MYOCD, NPPA, NR3C2, PDYN, PIK3CD, PRKCA, PRKCD, PTH1R, PVALB, RAB5A, RD3, RTN4R, SAR1B, SDHA, SLC22A5, STAT5B, STH, STK11, TFAM, TFRC, TIMP1, TLR9

Column: mmc2.pdf-13-TYROBP
Genes (33): ACTC1, APBA1, APLP2, AQP1, ATL1, CAPN2, CDKN2B, CLN5, COX5A, CUBN, CXCL1, DLST, DNAJC5, EXOSC3, FGF1, FGF2, GMPPB, HADHA, MAP2K2, MT-ATP8, NALCN, NPM1, PDK3, PLAT, RETN, RUNX2, SAA1, SLC11A2, SOX9, SYNE1, TAB2, TPH1, UGT1A1

Column: mmc2.pdf-15-MMACHC
Genes (18): C5AR1, CFHR2, DNAJC5, FGF1, FUCA1, IFNGR2, MEF2A, NALCN, NPM1, P4HB, PDK3, POLR3B, PRMT7, PTPN1, SAA1, SYNE1, TAB2, TPH1

Column: mmc2.pdf-16-CALHM1
Genes (47): ASPM, BMP4, C4B, CDK1, CDKN1A, CDKN1B, CIB1, COL18A1, CSF1, CTSL, DDC, ENO2, FLT1, FLT3, GNB3, IDH1, INA, ITGA2B, KCNJ10, KCNJ11, KNG1, LRP8, MCOLN1, MUTYH, NDUFV1, NFE2L2, OGDH, PAWR, PCSK1N, PDE4A, PDGFRA, PECAM1, PFN1, PLA2G4A, PLA2G7, PLCG1, PRL, PRND, RAG1, RB1, SLC19A1, SPTAN1, STN1, TLR1, TLR7, UBE2L3, VSNL1

Column: mmc2.pdf-17-SMC1A
Genes (47): ADORA1, AFP, ANKH, AVP, BRF1, BRIP1, CACNA1G, CBL, CCR2, CFB, COL11A2, COX6A1, CS, DCTN4, DLG1, DSG1, EPOR, ERCC1, F11, FABP3, FHL1, FOS, GNAO1, GRIA1, HBG2, HNMT, HTR6, IKBKB, KCNIP3, LEPR, LRRC56, MMP12, MOG, NRXN1, OGT, PEX19, PEX2, PEX26, PHEX, PI4KA, PLCG2, PRKCB, SLC25A16, SLC26A4, SPATA7, TMEM126B, TNFSF13B

Column: mmc2.pdf-18-HDAC6
Genes (47): ADCYAP1, APBB2, APOH, ARID1B, ATG7, BLMH, BLVRB, CD34, CD46, CHRNA3, COL6A2, DVL1, EEF2, EIF2B1, EPCAM, EWSR1, FGF8, GLIS2, HGF, HRH1, HSPB2, IL3, IL33, KALRN, LCN2, LRPAP1, MEF2C, P2RY12, PITX2, PKP2, PLOD1, PTPA, RETREG1, RPS6KB1, SDHC, SELL, SOAT1, SOCS1, STXBP1, TCF7L2, TNFSF15, TNXB, TP63, VIM, WARS1, WDR45, XRCC1

Column: mmc2.pdf-19-MLC1
Genes (47): AKT2, ANK2, AP4M1, APLP1, BCL6, BECN1, BLM, CDK4, CEACAM6, CR2, CTCF, CYP11B2, CYP3A4, EBF3, EGR1, EZH2, FARSA, FZD6, GLP1R, GLRX, GRM1, HDAC9, IGFBP3, IRS2, ITGA4, MAG, MTFMT, MYO18A, NAT2, NDUFAF2, NF2, NPEPPS, NR1H3, PARP1, PCDH15, PEX3, POGZ, PPIG, PTGDS, SERPINE2, SPPL2A, SV2A, TCTN2, VIP, VRK1, XDH, XPNPEP3

Column: mmc2.pdf-20-TPMT
Genes (47): ABCC9, B9D1, BBS4, BMP6, C19orf12, CD33, CHRM2, CSNK2A1, CYP7B1, DDIT3, DNTT, DTNBP1, EPHA4, FLNB, GAN, GNAQ, GRIA3, HAVCR1, HSD3B7, IARS2, IL6ST, ITPR3, KRT1, MDM2, MEOX2, MFGE8, MMP14, MTHFD1, MYOT, NDE1, PEX16, PLD3, PRSS23, RAC1, REEP1, SACS, SLC26A1, SLC29A3, SPTLC2, TAF15, TCIRG1, TNNI3K, TRPM7, TSPAN12, TUBB3, XBP1, YAP1

Column: mmc2.pdf-21-TCTN3
Genes (45): ACKR1, ACTG1, APRT, ARG1, AXIN2, BCL2L1, CCL4, CD55, CHM, COX15, DCN, DGUOK, DRP2, ERCC8, GAD2, GHR, GJB6, GLRA1, HBG1, IRAK1, KCNE1, KIF11, KRT18, LAMB2, NFAT5, NUP160, P3H1, PCNT, PKD1L2, PRPF31, PSMB8, PTRH2, RHD, TAF1, TBCK, TCP1, TGFA, TGIF1, THBS2, TIMP2, TPM3, UBE3A, VCAN, VCL, WWOX

Column: mmc2.pdf-22-DAPK1
Genes (29): ADM, ADRB1, AFF1, AP2A2, ATR, CALM1, CAND1, CEBPA, CEBPB, CELF2, ELMO1, ERG, FSHR, GC, GLI1, H2AX, MC1R, MMP7, NBN, NCS1, PAK1, PRKAA2, PSMA1, ROCK1, RPN2, SASH1, SOCS3, SPARC, STIM1

Column: mmc2.pdf-23-SIRT3
Genes (8): ADAMTS9, BCAM, CAMK4, CHEK1, FGF21, FNDC5, HPSE, ITGAV

Column: mmc2.pdf-24-PRKAA1
Genes (29): ADRB1, AP2A2, ARID2, ATR, BRD4, CALM1, CEBPB, CELF2, ELMO1, ERG, FSHR, GC, GLI1, H2AX, KDM1A, MC1R, NBN, NCS1, PAK1, PCSK5, ROCK1, RXRA, SASH1, SIRT2, SPARC, STIM1, TNC, TREM1, YWHAZ

Column: mmc2.pdf-25-MAN2A1
Genes (47): ADCY8, ALOX12, ARF6, ARMS2, ATF2, BAD, BDKRB2, BMAL1, CASP7, CDH13, COPS5, CTSS, DNAH11, DOK2, ELK1, ENPP2, ESM1, FADS1, FOLH1, FRMD4A, GAS6, GOLM1, HRK, HSP90AB1, HSPA9, IFITM3, KCNMA1, LOXL1, MCM2, MLN, NFATC1, NOTCH4, PADI4, PARVB, PAX3, PCDH11X, PDE4D, PIEZO1, PLXNA1, PRDX6, SCD, SLC30A8, SLC9A9, SSTR2, TERF2, TLN2, WWC1

Column: mmc2.pdf-26-IGF2BP2
Genes (47): ABCG1, ACKR4, ANPEP, APOA4, ATG5, BAG1, CD63, CIP2A, CTNNA2, CXCL9, DEK, DIO2, DKK3, DROSHA, FMN2, GABRG3, GFRA2, GLUD1, GPC6, GRM5, H3-4, KLF2, MAL2, MAPK9, MEGF10, MS4A1, NDRG2, NEDD9, P2RY2, PDCD6IP, PER2, PER3, PPP1R3B, PRUNE2, PYCARD, S100A12, S100A7, SET, SFPQ, SUCLG2, TET1, TGM6, TREML2, TRIP4, TRPM2, UCP1, ZNF326

Column: mmc2.pdf-27-LEMD2
Genes (47): ADRA1A, ALPK3, ANK3, APCS, ASS1, ATP5F1A, BACH1, CCRL2, CDK7, CMAS, CSNK1E, DDIT4, DRD5, EEF2K, ERCC3, EXOC3L2, FKBP4, FLOT1, HECW1, HRH4, KIR2DL2, KIR2DS2, KLC1, LIMS2, MRPL10, MSI1, MTNR1A, NME8, NR4A3, NRGN, NUDT1, PER1, PHGDH, PLCB1, PPP1R1B, QKI, REG1A, RICTOR, RIN3, ROR1, RTN3, SEMA4D, SESN2, SLC1A1, SLC24A4, SYVN1, TNFAIP6

Column: mmc2.pdf-28-CYB561
Genes (47): ACADVL, ADARB1, ANK1, ANKRD55, ATP2B1, BCL2L2, C2, CALCR, CAMKK2, CD22, CEBPD, CKB, DDX39B, EEF1A2, GPBAR1, HCRTR2, HPX, HSD3B2, HTR4, KRT9, LILRB2, LRIG1, MGST3, MS4A3, MSI2, NRIP1, P2RX4, PCK1, PCMT1, PIAS3, PNP, PTGER3, PTGES3, S100A5, SAP30L, SCAF11, SLC31A1, SLC4A8, SOCS2, SPINT1, SULT2A1, TP53BP2, TSPAN13, TUSC1, ZCWPW1, ZNF292, ZNF592

Column: mmc2.pdf-29-KIR2DL5A
Genes (47): ADAM19, AEBP1, ALAS1, BLVRA, C5AR2, CASP5, CCL15, CCNC, CDCA5, CDK5RAP2, CEACAM16, CFL2, CHN1, CHRFAM7A, CISH, CLVS1, CTSE, DUSP22, GLS2, GRIN2C, GRM2, GSS, HSD17B3, KLK8, MACF1, MADD, MELTF, NFIA, OSBPL7, P2RX2, PNMT, PPP1R10, PPP1R15A, PPP1R9B, PTPRK, RYR3, SGMS1, SH3GLB1, SRR, STK32B, TACR2, TP53INP1, TTLL7, UQCRC1, USP13, UVRAG, VGF

Column: mmc2.pdf-30-MAPKAPK5
Genes (47): ABAT, ACAA1, ADAP1, ANKS1B, ASTN2, BRAT1, CALML5, COASY, CPLX1, CPLX2, CYTH1, DLGAP1, DNMBP, GPR50, GUCY1B1, HOXB6, ITPKB, LDOC1, LMTK2, MGAT3, MS4A4E, NAE1, NDUFA5, NINJ2, NRN1, PCDH11Y, PLA2G3, PLCB4, PLPP4, PPP1R37, PTPN5, RASD1, RMDN3, RNFT2, RUBCN, SHE, SLC30A4, SLC30A6, SLC44A5, SOS2, SP2, STX8, TNFAIP1, TTBK1, UBE2H, ZNF320, ZNF423

Column: mmc2.pdf-31-ADAM2
Genes (47): APBB3, BARHL1, C20orf203, CDK17, COX7C, DEF8, EXOC3L4, FAM222A, GNG13, GPRASP3, HEBP1, HECTD2, INPP5F, INSC, IP6K3, KCTD2, LRRTM3, LY6H, MALRD1, MS4A6E, MTERF4, NAPB, NDUFB3, NEUROD6, NPTXR, OSBPL6, PDCL3, PHACTR2, PIGQ, PLXNB3, QTMAN, RALYL, RUMY1, RUMY2, SIGLEC14, SLC10A4, SLC38A10, SNX12, SPPL2C, STARD6, TAMM41, TM2D3, TMEM35A, TOMM40L, VWA2, ZBTB7C, ZNF329

Column: mmc2.pdf-32-ND4L
Genes (46): ADAM12, ADAMTS1, ADCY2, ADRA2A, AHR, BAP1, BCR, CAMK1, CHRNA2, CHRNB4, CT47A6, CTSG, EPHA5, ERAP1, FDPS, FHIT, FTO, GABBR1, GART, GBA1, H2AC16, H3C4, H4C3, HSD11B1, HSPA2, IGF2R, IGFBP6, KLK7, LCK, MARK1, NAT1, NME1, NME2, OAT, PADI2, PBRM1, PDE4B, POLN, PPARD, PPOX, PTGES2, PTPRA, RXFP3, SLC1A7, STK24, SUPV3L1

Column: mmc2.pdf-33-TRAP220
Genes (5): TXNRD2, UGCG, USP17L27, USP21, WEE1

Column: mmc3.pdf-0-Targets
Genes (33): ADAM17, ADRB2, ALDH2, ALK, AR, ARG1, B2M, BACE1, CASP8, CFTR, CHRM2, CSNK2A1, CYP19A1, DPP4, FKBP4, GSK3B, IGFBP3, LCK, MIF, MMP2, MMP3, NCF1, NOS2, PCSK9, PLAU, POLB, PPP2R1A, PTGES, PTGS1, RELA, S100A8, SERPING1, XDH

Column: mmc3.pdf-1-PREP
Genes (7): CAMK4, CDK5R1, GLO1, NR1H3, PRPS1, PYGL, RORA

Column: mmc4.pdf-0-Target
Genes (22): ADRB2, ALDH2, APP, AR, B2M, BACE1, CAMK4, CHRM2, FKBP4, GLO1, GSK3B, MIF, MMP2, NR1H3, PLAU, POLB, PPP2R1A, PREP, PRPS1, PYGL, RELA, SERPING1
